Source: Rummagene, which extracts columns of genes from supplementary tables. Genes are given as human symbols even where the study used another organism, and not in the table's order.

Genes (5): KLF6, NEFM, WDR31, IGLL1, PLXDC2
Column: 12890_2025_Article_3634.nxml-Table_2-Gene_symbol

Genes (82): GFI1, JAML, TRAK1, MGAT3, CMC1, OPA3, SPRTN, ITGA11, RBMS1, CD81, PTPRN2, TTC7B, LRIG1, BMF, MAN1C1, BEND3, LCT, EIF4E, SHANK2, PDE4D, HECW1, FGD4, CRMP1, KIAA0319L, PPP1R12B, PHF2, DYNC2I1, STON1-GTF2A1L, MISO1, ITGAX, MVK, GLI2, PSMD2, UBASH3B, DSCAML1, CABP1, MYO5C, BAIAP2L2, MICAL2, VOPP1, PLEKHH2, KEAP1, GGACT, ATAD3C, NKX2-5, AHRR, TTC38, ST3GAL3, LYST, CAMTA1, MED13L, SEMA5B, OAF, MTFR1, CADPS, EXD3, GTF2H3, DPF3, XRCC5, MAPK1, CDH12, HAP1, MEAK7, CAMK2G, ZNF790, GOLGA3, MAPK12, TFEB, COL11A2, HELLS, TBC1D14, MYO1B, NBEA, COL5A1, IFT70A, PRDM16, MRPS21, RFTN1, GNG12, CHIT1, DUSP12, EYA4
Column: 12890_2025_3634_MOESM6_ESM.xlsx-Additional_file_4-Differentially_methylated_genes_that_overlap_with_previous_research

Paper: PMC11980083
